Paper: PMC12302559
Gene lists read by software from the paper's tables and supplementary files (Rummagene). Names were converted to human gene symbols, whatever the organism studied; row order is not kept.

Column: 12915_2025_2325_MOESM2_ESM.docx-5-TF
Genes (64): CLOCK, CREM, FOXA1, FOXA2, FOXA3, FOXB1, FOXC1, FOXM1, FOXP3, GRHL2, IRX1, LEF1, MEF2B, MEIS1, MSC, NFIB, NPAS2, NPAS4, NR2C1, NR2C2, NR2F2, NR2F6, NR4A2, NRF1, ONECUT2, PGR, POU2F1, POU2F2, POU5F1, POU5F1B, RARA, SMAD2, SMAD3, SOX17, TCF7, TCF7L1, TCF7L2, TFCP2L1, THRB, TWIST1, TWIST2, VENTX, YY1, YY2, ZBTB18, ZBTB49, ZIK1, ZNF26, ZNF354A, ZNF362, ZNF432, ZNF490, ZNF534, ZNF558, ZNF570, ZNF585A, ZNF613, ZNF615, ZNF716, ZNF766, ZNF768, ZNF787, ZNF791, ZSCAN1
